Source: Rummagene, which extracts columns of genes from supplementary tables. Genes are given as human symbols even where the study used another organism, and not in the table's order.

Genes (2169): BCAP31 EIF4A2 RPS28 CLDN11 GNAI3 CC2D1A ABHD16A SLC25A23 ACSL4 CLPP GNAO1 CAMKK1 AGAP2 RASGRF2 SBF1 GRPEL1 B2M UBE2D2 VAMP2 NHERF2 PHYHIP RTRAF EXOC4 HSD17B12 HPCAL1 DMXL2 TAGLN3 SLC4A10 ARF1 TIMCC HARS1 NIPSNAP1 RGS6 STX16 EMC3 NEFM ITGB1 UNC5B ABCC8 TMEM65 GSPT1 VPS16 H3C14 NAGK IDH1 SLC6A17 LDHD DYNC1LI1 MYH10 ADSL MAST1 PPP2R1B PPP1R7 PSMD4 NDUFA10 BRSK1 ME3 PODXL CAPZB OMG SEMA7A ATP6V1A SCN1B RDH14 MARCHF5 PKP4 PSMC6 FKBP8 ACADVL FUT9 STK39 CADM3 TPM3 AKAP9 EEF2 TKT HNRNPUL2 LRPPRC KCNA1 TPM4 DIRAS2 PSIP1 NCKIPSD LAMA1 SSR3 OLFM1 CACNG8 OPALIN ATP5MK ATP6V1E1 DYNC1LI2 MYL1 IFT122 ERP44 LNPK IQSEC2 BDH1 TMX4 ARVCF ADAM23 PCMT1 HSBP1 WDR7 NDUFA3 RPN2 RPL35A GALNT2 CSNK2A1 ANK3 ACSL3 BSN TRAP1 FBXO11 EXOC1 SDCBP PTK2 LGI3 THSD7A EPHX2 MTRF1L ACADL GNG2 PLCB1 GSTP1 GAPDH SNX6 ABHD11 FMOD ATP5PF DPYSL2 ATAD1 NPEPPS KIF2A ATP6V1F ABHD10 SSB OAT ATP5MG MRPL10 GGT1 DRG2 CNTN1 GPM6A PCBD2 PPP1R9B SYT1 FIBP IDH3A RGS7 KPNB1 SLC25A20 CADPS DCTN5 OGN LZIC GNB5 ARPC2 STOML2 PPP1CB MDH1 TMEM91 OPCML NUDT18 FKBP2 FBXO2 GPD2 HNRNPF SYNCRIP TUFM PRKAR2A HDGF PSMC2 HSPA5 PNPT1 ITCH STT3A CA2 TECR DCAKD KIF3B NDUFV2 COL1A2 SF3B1 AGRN ITGA1 ACSF3 EMC7 DAP3 CAMLG SACM1L H1-0 CMC2 INPP5A GCAT KRT79 MICU1 ITGA7 VPS53 PEX19 ABCE1 DNAJC6 VPS51 CAP1 GSR KIF5C UPF1 CNTN2 MRPS5 OPA1 RPS12 RPS9 LANCL1 PRKAG1 NME2 SUPV3L1 PHACTR1 ATP4A ASTN2 MYO1E GNAS SIRPA KRAS NEFL PDE4D MATR3 HNRNPH1 TMEM268 CIT SRP54 COPB1 RMDN3 GATM TGM2 DNM1 MRPL46 TACO1 PPP2CA GYS1 TMSB4X SYNJ1 UFL1 NCLN RASA1 SIK3 OS9 CHP1 MRPS15 APOE DBI SV2A RPL4 TM9SF2 NDRG1 SEC31A FLOT2 SYN3 SRSF4 SLC25A12 GNPNAT1 ARHGDIA NDUFA12 TF ARL1 CD59 TTC7B ERC1 AGL CMPK1 CAMK1D RPL12 PSMC4 NDUFB6 CLU COL12A1 COQ8A NUMBL IPO5 RTCA MLF2 PDPR DNAH9 SEPTIN8 LSAMP NRXN3 TMED5 SNX9 BCKDHB POSTN COQ4 CFL2 INPP5F TFB1M DGKA COMMD1 NAP1L4 ACTC1 CRK ACTN2 TPM2 RPS16 NDUFA13 ORMDL3 APOO CAP2 CALCOCO1 CLCN4 HDHD2 TOLLIP PGAM1 MRAS PRXL2A SNX1 PMPCA HSPA12B MYH11 MAPK1 CYRIA ACSL6 GAPVD1 AP2M1 COX6C SLC5A10 TUBA4A NANS S100A11 ENPP4 PTPRD ATP1A1 MANF CABP1 SORBS2 SKP1 RALA MRPS14 SLC25A4 NDUFB8 CD99L2 ELMO2 PTK2B CCT6A MRRF ARHGEF2 LPCAT4 SH3GLB2 VDAC3 CACNA2D1 NAP1L1 ARHGEF11 DCTN1 GRM1 SLIT2 EPRS1 FLOT1 PSMA7 LRRTM4 GLTP SLC4A4 CD81 NCEH1 ATL3 MRPS18B RUNDC3A MX1 MAP2K1 MRPL17 MACROH2A2 RANBP6 CSNK2A2 ACADS ZMPSTE24 BIN1 NDUFB10 NT5DC3 PEA15 F11R LGI2 NID2 MAPRE2 CKB MAP4 TESC KIDINS220 PLEC CNKSR2 RDH13 NCAN AIMP1 CORO1C DARS1 IDH3G TARS1 PGAP1 ACAT1 GDA ATP2C1 MYBBP1A ACOT7 HCN1 RAB3A ECHDC3 RPL23 CNOT1 ERMN ILK STX7 HTT UBA5 GPX1 NDUFB4 PLCH2 FBN2 AARS1 SLC25A13 KIAA1217 FBN1 RPL5 GRM2 TRIM36 CFAP36 NRCAM MRPL24 PDIA6 CRIP2 RNH1 MRPL35 SRSF3 ECHDC1 EIPR1 ANXA1 ERO1A NCAM1 UBE2V1 KIF21A PGD COL4A3 LAMC1 FAT2 ATP6V0D1 HBB SPTB NTPCR HACD3 CTNNB1 GLUL RPS3 TFAM VAPA TUBA1A EFTUD2 QDPR PSMD5 PICALM CLEC12A CLTA RLBP1 TDRKH NT5E ILF2 DLG2 ARHGEF10 EPB41L2 SGIP1 MVB12B TIMM9 HNRNPD ANP32A SRGAP2 ODR4 ESYT1 ALDH6A1 MADD ANPEP PCBP2 EHD3 ATP8A2 CNNM2 SYT12 BCAN PTGES3 ACADM SESTD1 CADM2 MTPN RPL27 DIRAS1 ESAM MAPK8IP3 CSPG5 MRPL37 CANX ARMC6 SDHAF2 TUBA3E ATP6V1H KPNA1 CGNL1 FSCN1 CAB39 FAAH PYCR2 DLG1 PRDX4 RPL3 EPC1 ME2 DLG4 DPYSL4 NUMB CTNNA2 TRIM2 SEPTIN2 ITGA6 ITGB5 WDR48 IARS2 PARS2 MYO5A RPS8 MRPS31 ENTPD1 DHRS7B RPLP0 COQ9 RPL18 NDUFA8 ARHGAP44 DST TMX2 LYPLAL1 MTM1 GUCY1A2 HSP90B1 PRKCSH FN3KRP MTARC1 RNPS1 EIF5A PEX14 EEF1A1 COQ5 ABHD3 ADD3 HIP1 HUWE1 MTHFD1 CDC42EP2 ALPL ARF6 THY1 EPB41 MYH2 SLC12A5 CCDC136 OGDH LRRC8B CAPNS1 SCARB2 DNAJA3 DGKH MRPL27 KGD4 COX6B1 PTRH2 LGALS1 DHRS7 EHBP1 ALDOC VAT1 IFIH1 HSPA8 ITFG1 TCIRG1 SDF2 COX5A CCDC88A CAMSAP2 AK4 KYAT3 NUDT16 PIP5K1C MINK1 CAMK1 DYNC1H1 APPL1 PAFAH1B3 CKMT1A TIMM8A HIGD1A COX7A2 SDHC FARSB SNCA VIPAS39 ALCAM MARK4 NBEA UBR4 FARS2 AMN1 TIAL1 LINGO1 DYSF LYRM4 FH PPP1CA MRPL45 GLS ARF4 TTYH1 PLXNA1 TTC3 SERINC4 CPT2 MAG LZTS3 PDP1 COX7C FLNA PDCD6IP TMX3 LAMA4 ARL8A JAK1 TMED10 PPP2R5D MRPL12 RPL19 BTBD17 TRPV2 ATP2B1 GNA13 IQSEC1 SAMM50 MAP1LC3A GRHPR SH3GL3 CST3 CSE1L MOCS1 ARFGAP2 ANP32E COL6A3 SLC25A1 CETN2 AGPAT5 OTUB1 ITM2B PPP1CC GSTK1 EEF1A2 MTRES1 DHDH BRSK2 MGST1 IMPDH1 SARS2 HDGFL3 ACACA PPA1 ECI2 ACTN4 NID1 ATP5F1D MRPL13 BCAP29 RPN1 SBDS COL14A1 MAP4K4 MPC2 CAVIN2 CMTM6 ACOX1 ATL2 EEF1G PPP3CA CYCS GRIPAP1 ACTR1A NDUFAF2 NSF ABAT SLC8A2 SRSF7 SNX5 ACSF2 CTSD UBQLN2 GDPD1 AGO1 UCHL5 IDI1 LYPLA1 RHOB IDH2 PRPF8 HNRNPU ANXA2 SLC30A9 THEM6 G6PD TMEM120A DNMT1 VWF PNPLA8 SPCS2 MAPK8 VGF MICU3 SET PGK1 SPTBN1 VPS33B PAK4 LMTK3 GNA11 ATP1A3 EIF2S3 PPOX COPS3 GSN HPRT1 SIRT5 CCL16 RCN2 CAMK2B CLTC LPGAT1 DDX3X MT-CO1 MAPK10 RPSA BPHL PRDX6 UQCRC1 IGBP1 VPS25 ABHD12 PPP2R2A CACNB4 CEND1 EPB41L3 ABCF1 NDUFV3 HP1BP3 PSMD13 PFKP MACF1 CDC42 TIMM44 PRDX2 PSMC5 RUFY3 WASF3 SLIRP PTGFRN WASHC5 MBP POR DLAT TAOK1 CKAP4 EPHA4 PCCB D2HGDH ANK2 CYRIB MYO1B AP3B2 ARL3 ACAA1 LMNA SLC25A6 SOD1 RHOT1 ATP1B2 CCDC47 ANXA6 GGT5 VPS18 PRDX1 THNSL1 SFXN3 PHGDH NTM GOSR2 GCDH MAOB PTCD2 UBE2I SLC1A2 APLP2 UBE3B RAB6B PPP1R14A TPI1 ARPC5L RPL7 CYFIP2 KCNK1 ACYP1 LAMB1 ARHGAP32 TLN2 PABPC1 CDC42EP1 PRDX3 VCL PAM16 TOMM22 VAMP1 KIFBP MT-ATP6 SYT5 PARP1 WWP1 DOCK9 AIP SACS PDE2A MFN2 ATP2B4 NLGN3 NADK2 PRPS1 TRIM46 CPT1A LDHB CBR4 VBP1 ATP6V1G2 MYL6 PLCG1 TOM1 WASF1 HIBADH FAABTP VPS33A ILF3 WDR45 WDR82 ANKUB1 HSPE1 ZW10 BRK1 PA2G4 PRKAR1A STXBP6 GABBR1 MRPL47 PIGU LLGL1 HMGB1 SERPINH1 MT-CO2 NIT1 HSD17B11 DYNC1I2 HSD17B7 MGST3 HSD17B4 NDRG2 RPS6 GABRA6 NDUFAF7 MAL2 PTPA CRYM TAMM41 PSMD12 H2AC20 TJP1 CCZ1 APP CHCHD2 AP2S1 KRT222 NOS3 MYL6B GRIA1 ATP1B1 NDUFAF4 TPD52 NUCLEOLIN PDCD6 DYNC1I1 PMP2 ACADSB CDK5 ABCB1 MFF LMNB1 TBC1D17 MRPS17 SNAP25 TNR HEPACAM EIF3I NDUFAF3 GARNL3 PLP1 SLC1A4 NCKAP1 EMC2 SYN2 ATP5ME TNS1 AP3M2 MRPL49 QTMAN GNAZ AKTIP IMMT LONP1 DDX17 DNAJB1 CASK SLC1A1 NAV1 RAB35 PLK4 RAB3B ANK1 TWF2 HMOX2 SPAST NDUFC2 PLGRKT RPS17 SMAP2 RNF126 COMT LANCL2 PRKAB1 PYGM ADSS1 MRPL57 PSMA4 EPS15 GLG1 GABRB2 RPL7A RAP1GAP2 ALB ARL10 COPG2 TINAGL1 CAND1 EZR SGSM2 GLRX3 HNRNPA1 CAPZA2 LARS1 GAD1 L1CAM MYADM PRDX5 PTN ALDH1L2 NAPA LPP ANKFY1 ENO2 SHANK3 CAMK2D CDC42BPB COL6A1 RPL13 ABR CHID1 ESR2 CALR HMGA1 MAP2K4 CNTNAP2 UQCR10 PDE8B H3-3A MAST3 SEC61A1 HSPB6 KCNA2 MARCKSL1 MTCH2 ANLN OAS1 GALK1 EIF5 IDH3B SEC22B ARSB LIN7A SPTAN1 CAMSAP1 RPS7 H2AX YARS1 ASPA PDHB UGGT1 MT-ND5 HERC1 CCT4 CYB5B ATP13A1 PHB2 MTMR2 DCN RPS21 STX1B RPL6 GRIN2A CBR1 SCO1 RPL10 ACTR2 CFL1 PACSIN1 DUSP15 SARS1 PADI2 RAB10 ACTB TOM1L2 NCDN COL1A1 LIPT2 VTA1 MAP2 ATL1 SIRT2 H4C7 SCAMP1 ATP2A2 VPS45 NAXE BCAS1 AAK1 NPTXR LEMD2 CS KCNMA1 UBE2L3 ATP6V1C1 KIF5B CISD2 DCLK1 SMC1A ETF1 PRKCA HADHB ADCY9 ERP29 NFIX TIMM10 EXOC7 HNRNPL YWHAG SEC14L2 PPP1R9A SNRNP200 EXOC5 NF1 PLXNA4 ACO2 CCT7 ADD1 TCAF1 PSMD7 PRKCG PPFIA3 PRELP PEX5L ALDH9A1 UQCRFS1 KDM4B PDHX TRIM59 AHCYL1 ENO1 PRNP ELANE NDUFS5 ALDH5A1 SPAG8 S100A1 NDUFB11 FKBP1A LUM APMAP PRCP OSBPL6 IST1 HSPA1B SLC17A7 ITPR3 MYO9B CAMK2A COMMD9 DAAM2 RAP1GAP ERMP1 AP2A1 TAP1 SEPHS1 GSK3B PCDH1 MPP2 RPL18A BCS1L PSMC3 PON2 PAFAH1B2 BAIAP2 MYO6 MMS19 PPIE PCYOX1 INA DYNLL2 RPS19 DLST RAB11A NQO1 BSG PRKCE CEP170B SRPK2 TUBA1B AHSG SLC6A1 UQCRQ ATP1A4 HOMER1 SQOR ACOT9 BCKDK SORT1 RPS6KA1 TST NDUFS1 AKR1A1 ENPP6 GLO1 TMEM63B PMPCB ATP5PD SBSPON TMOD2 DNAJA2 SCARF2 ANKS1B SEC61A2 C2CD2L EBP C2CD2 MOGS PPT1 GDI1 GAPDHS AHSA1 FUS DCLK2 VPS4B CYP46A1 PPP6C EIF4A1 PPFIA4 GUK1 RAB4A GOLM2 VSNL1 BASP1 EXOC2 PITPNM1 SEPTIN4 NONO LMNB2 AFG1L SDHB BTF3L4 RAB18 H1-4 RAB1A PI4KA CAPN10 SYP VPS29 ECH1 DYNLRB1 ALDH18A1 DYNLL1 PDIA3 AP2B1 SURF4 CLASP2 DNPEP ASAP1 MDH2 RGS7BP GPD1L SLC9A6 EIF1 RPS15A WASL MMUT COL4A2 SH2D5 MARS1 NDUFB9 NDUFS4 CRMP1 HNRNPK GPR158 DNAJC13 CORO1B CLIP2 ARPC1A CHORDC1 RRS1 FGB SLC1A3 ALDH2 EPB42 NDUFA6 RHEB MAGI2 DARS2 DHX9 DNM2 STX1A PCLO ZFYVE1 EXOC3 EHD2 CKM GNB2 EPN2 HNRNPDL RHOA CORO2B PLCB4 NDUFB1 TTL KIF1B SPARCL1 SMYD5 TRA2B PRKAR2B GRIN2B SYT7 ALDH7A1 FGA NDUFS7 MYO1D GNAI2 MLLT11 NEK7 DDX19B MECP2 DPYSL5 PYGB CLPX ETHE1 CLIC4 GRM5 SMC3 ALDH1B1 SLC20A2 AK5 DBNL RAP2A LPAR1 MRPS30 RPS15 PRKACB TOR1AIP1 GMFB CAPN5 ARL6IP5 ITPR1 MVP RAB12 SYN1 GPD1 FAM120A COX7A2L DGKZ TM9SF4 TBC1D10B PLCD3 EIF3F EIF3G CHD7 CAMKV S100A16 MCCC1 CAPZA1 SELENBP1 ITSN1 RPS2 REEP2 NDUFB3 GNG3 UBXN6 ACTR3B ECHS1 LDHA ATP6V0A1 SH3GL2 ARRB1 MYL9 SORD NAPG ALDH3A2 FGD4 COL7A1 FGG CLPB HEBP1 NDUFS8 PCSK1N AP1B1 STXBP3 UBA52 DBT LMF2 ARF5 GOLGB1 IGFBP7 EMC8 TIMM50 RFK NFIA SPG7 UGT8 CALM3 PGLS CLYBL SF3B3 GSTZ1 GOLGA7 ACAD9 SLMAP WDR13 ARFGEF3 PCCA SYT2 VCP AP1G1 MACROH2A1 FASN CD9 BCR PTCD3 ACTN1 RAB9A APBB1 MT-ND1 HOMER2 MTFR1L FUNDC1 CNNM1 NCAM2 GABRG2 FAXC ACOT4 DNAJB2 HNRNPR MARK3 RPS3A SEPTIN7 ACSS1 STOM RAP1GDS1 ARMCX1 SLC25A5 PCK2 CAND2 DCXR CCT5 ABCB8 AQP4 PPP1R16B MYO1C PRPF40A VWA1 MAPT ATXN10 SLC25A46 FERMT2 WARS2 NDUFS2 ATP2B3 PHYHIPL GAK ADAM22 RYR2 SPARC NDUFA9 EPB41L1 CRAT PALM2AKAP2 DDB1 PLA2G6 VIM COL5A2 RTKN TIMM22 TMEM120B SYNGAP1 BTF3 PC AGAP3 FAF2 UBASH3B FBXW11 CALU ITM2C CTNND2 VDAC1 VAPB SELENOI DAD1 ACAP2 ATP6AP2 L2HGDH HMGCL ACAA2 ICMT GNL1 CMPK2 AUP1 PGRMC1 CAPRIN1 SLC2A3 MTHFD1L RPS4X IVD COLEC12 DOCK3 TMEM43 AHNAK CRYZ MRPL54 LAP3 RSU1 OLFML3 ABHD6 MTX1 LYPLA2 CD47 GDAP1L1 MYOF NRN1 ATP1B3 AP1M1 SLC12A2 OXCT1 UBA1 UCHL1 SPTBN2 CPNE4 OLA1 CNP SLC25A25 ATAT1 SRPRB ANO10 TSFM P2RX7 RPL30 DECR1 GDI2 SRPRA CAMK4 PYGL PGM1 SEC23A PIP4K2C PPIF DUT SFXN5 COX6A1 POLDIP2 ENOPH1 MRM3 SEPTIN11 VPS52 ASPH SPTBN4 ATP5F1C HSPA12A PPFIA2 KCNAB2 RPL28 BCAT1 NAALAD2 HK1 NMT1 TOMM6 CAVIN1 UBE2N NDRG3 GOT2 RPL11 TLN1 INPP4A MCAT DNAJC3 SCG2 RAB3GAP2 FNBP1L SLC10A3 ACSL1 CLGN SFPQ PDK1 GLUD1 CDH2 TBR1 TXNRD2 FARSA ARPC4 RPL15 RTN3 ECPAS RACK1 PIN1 HTD2 SRCIN1 YWHAH NDUFB5 SAR1A COQ7 ASPN CAPN2 H1-3 ADAP1 VPS8 U2AF1 TNPO3 PDK2 GPX4 LYRM7 VAC14 DDAH1 MDFI AARSD1 DGKG POGLUT3 NME1 FBXO41 ITIH5 ALDH3B1 HYOU1 PEX5 TSPAN15 MOG SHMT1 CTNNA1 CHCHD3 RTCB PDK3 NDRG4 DLD KLC2 MRPS22 AP3D1 GLDC FN1 STX12 RPS5 CCT2 ETFDH HADH TJP2 ARHGEF7 HIBCH NDUFAF6 MCU FKBP11 TCF25 EIF3M ADCY5 HNRNPUL1 PDIA4 PACSIN3 IGSF8 ALDH1A1 SEC61G AP2A2 DGKE DDOST DDX39B EHD1 DNAJC5 TUBG1 GCSH PPIL3 VPS50 MRPS7 POFUT1 GTPBP3 AMPH TOMM70 TRIM3 CSNK2B RPL8 ARMH3 WDR47 SH2B3 ADAM11 GABRB3 SLC25A3 ABHD17B NLRX1 STXBP1 TPM1 AARS2 SUN2 CLVS2 FAM162A RPL10A TGFBI AMT MRPL2 CISD1 MAP2K3 LAMB3 AUH RANBP1 ALG5 PPIC AFDN RAB1B ICAM5 ATP6V1D GRIK3 NGEF ACOT13 NDUFA5 COPA DNAJA4 PSMD2 HPCAL4 HECTD4 BANF1 ATAD3A FAIM2 ANKRD28 ROGDI MTARC2 NOSTRIN HSPH1 ACSS3 CLINT1 CRYAB YWHAZ YWHAB RIMS1 WASHC4 KIF3A TRAPPC9 AK1 CAD KPNA6 ALDOA LIMCH1 ADH5 MARK2 SSR4 ARPC5 HSP90AA1 LAMB2 MT-ND4 PFKL S100A14 CD38 SCN2A AGPS NSDHL STAT1 NDUFA2 ALDH4A1 CREBBP ACAT2 FLNB GLRX2 GARS1 RAB5A TRAF3 ATP5PB TMED9 PHF24 EXOC8 COL4A1 YWHAQ SLC25A11 SELENOW OTOG FMNL2 CSDE1 NPTN SLC4A1 ATP5F1A DHX30 MYH14 PRKRA VCPIP1 OGT ARPC3 SGPL1 NOP2 ANKMY2 RASGRP2 CPT1C DAG1 SCAMP5 CA4 PACS1 MYL12A RER1 GFAP DSTN ACAD10 RPS18 CYB5A PRKAG2 MYH9 GK NFASC DOCK4 ASAP2 FASTKD4 HAGH AGPAT1 GANAB SUCLG2 CACYBP CBLN1 SLC6A12 VPS11 ELOB ABI2 RDX MPP1 EIF1B KIFAP3 GAS7 DIP2B EMD GATD3 DNAJC11 SLC27A1 SNX3 ATP2B2 SOD2 NFS1 CKAP5 IQGAP1 PTGR3 OSBPL2 PEBP1 DGKB ESYT2 VDAC2 ARL8B SLC3A2 GCN1 OSTF1 RPS23 EPN1 COL18A1 STK32C KLC1 ATP9A SURF1 PCBP1 LAMA2 BRAF EEF1E1 GLRX5 LRRC8A CAT ALDH1L1 SNAP91 SUCLA2 HSD17B6 H2AZ2 DIP2C FAHD1 GABRB1 HACL2 TRIO MAPRE3 NEGR1 COX5B RAP1A ADPGK GSK3A RAB11FIP5 DLGAP4 RHPN2 MAOA DIAPH2 GRIA2 HSP90AB1 BAG6 MTX3 RASGRF1 SPOCK2 GNAI1 TUBB AP3M1 PTPRS LIN7B GLIPR2 PARK7 GJA1 PDXK CACNA1B MACROD1 RAB22A ANXA5 COL4A6 TIMM29 NHERF1 CHMP5 SUCLG1 ACLY ATP5F1B MRPL21 OGDHL UBE3C MRPL38 ACTR3 VPS35 TBK1 ARL6 ISOC2 TRMT112 EMC1 CTNND1 RALB MAPK3 MRPS24 NDUFV1 HNRNPA2B1 GNB4 RTN4 AK3 ATP5MF HSPD1 BAG5 DNM3 SHOC2 MPC1 ERLIN2 ADGRL1 IPO9 PTBP1 NUDT21 RPL31 CHDH MCCC2 SEPSECS MAGOH COXFA4 IBA57 ATP2A3 SEPTIN5 CRTAC1 MAP6 AKAP12 PKM STIP1 TMCC1 RAN PNCK FXYD6 CTNNA3 PAM MDGA2 TCP1 OSBPL8 PHPT1 DNAJA1 GFRA2 RRAS2 PIP4K2A AHCYL2 SELENOF CSRP1 RSL1D1 NDUFS6 ITGAV PANK4 RALGAPB ATP8A1 GOLGA3 NELL2 CYC1 ETFA ETFB NFU1 RAB3C PSMD1 DNAJB11 PSMD3 OSBP PDHA1 SIPA1L1 GPHN HYAL2 C1QBP MAPRE1 NDUFAF1 SCCPDH SNPH LIN7C MTCL3 HSPA9 RETSAT PLD3 EXOC6B SEC24C GAP43 TMCC2 SALL2 P4HB CDS2 TUBB4B DDX6 VEZT MTX2 CDC42BPA GOT1 CAMK2G AGPAT3 PIGS NAXD GBA1 PRPH MICOS13 TUBB3 RPS13 NEFH CAMKK2 WDR37 TRAPPC5 LRRC7 YARS2 GALNT17 TPRG1L PPA2 CYB5R3 STAT3 MCAM RPL27A MSN RAB7A CPNE6 SNAPIN TNS3 FARP1 SEC63 CHD4 VWA8 MAP1B UGP2 PSMD11 SEPTIN9 ISCU SCN8A MRPS28 ADCY2 ACTG1 RPS11 GET3 FECH CHCHD6 CNTNAP1 SMPD3 DCTN2 PDLIM5 AGPAT4 CYLD HNRNPA3 SDHA SPR GPI MTOR LONP2 MRPS9 TMEM11 HIGD1B MRPL28 PURA ASPHD2 ARL6IP1 RPL17-C18orf32 RCC2 ZNF512B PTGES2 GPSM1 CNPY2 CADM4 USP5 HADHA S100A10 MAP1A COL4A5 ABCD3 NUBPL PSD3 GFM1 PLLP NNT ASTN1 RMND1 PTPRF GNAQ RAP2C UTRN WDR1 KCND2 PSMD14 PTPN11 P3H1 ABCB10 COL6A2 OCLN POLR2B GNB1 ROMO1 GABRG1 ATP5PO TM9SF3 EIF4H DDX1 CNRIP1 UQCRC2 COX4I2 SLC25A22 PURB SFXN1 INF2 MRPL23 DAGLA SDR39U1 PALM CYP7B1 CPM GRIN1 AP1S1 NIPSNAP2 SRSF2 PIP4K2B AGK RPTOR PRODH LMAN2 RAPH1 LRRC59 TNIK APEX1 SMYD3 SEPTIN10 LGI1 NDUFB7 RAB14 ZER1 GRK2 VPS13C PPIA GDAP1 DHRS4 RPS20 HSDL2 SMAP1 ABCB7 SLK HSPB1 FDXR CISD3 MRPL4 BGN ESD STUM MRPL50 COX4I1 RPH3A EGFLAM CLCN6 PHB1 ALYREF ARMC10 SPTLC2 CCT3 KBTBD11 CACNB3 HSPG2 PYCR3 WFS1 DNAJC19 EIF2S1 TMED4 MRPL40 NAPB DTX3 PBXIP1 TUBB4A UFM1 PFKM TPPP3 CYB5R1 TNPO2 IPO7 RHOG CNN3 SPTA1 LARP1 LAMC3 CASKIN1 RAB2A MTDH LSS ATP6V1B2 CPE CIB1 SLC8A1 CLPTM1 CLEC2L PPP2R1A EEF1B2 RPLP2 PNPLA6 H3C6 RAC1 NDUFA11 FSD1L KRT75 PDLIM4 ERC2 XPO5 LETM1 MRPS2 SH3BGRL3 SLC26A11 PACSIN2 SHISA4 DZANK1 TPPP PPIB STK38L NDUFS3 SLC27A4 LARP1B TWF1 ABI1 PTP4A2 GRIA3 HSD17B10 GPRASP2 SND1 DMD FYN
Column: 41467_2021_24775_MOESM8_ESM.xlsx-Total_protein_list-pBEM_Porcine_B_Cortex_1

Genes (2080): APBB1 RASA1 DPYSL5 PDK1 HNRNPF PTPRS ADD3 MT-CO1 SIK3 PRPF40A NDUFA9 ACTN4 LMNA PPIL3 PIP4K2B COL1A1 NEK7 RALY ARL6IP5 PCSK1N TSFM LZIC TIMM50 VPS50 DNMT1 SLC25A5 F11R ATP2C1 ACAT2 UNC5B PEX19 AMPH RAB35 MRPS31 FARS2 CTSD SESTD1 ADAP1 LPCAT1 LPCAT4 AP2A1 RPS6KA1 LRRC8A RAB22A TLN1 IFIH1 GLUL ANK1 PRDX4 RPS13 S100A14 ABHD10 APOO FAT2 COX6A1 H3C6 NAPA MT-ATP6 COX6C DMD BAIAP2 TAP1 MMUT ASAP1 GMFB MTX3 ACSL1 IQGAP1 MAP2K4 DYNLL1 HNRNPL H1-3 CNKSR2 CHCHD2 MOGS CAMKV PPP6C MAL2 RASGRF1 SPAG8 ACTR1A PCYOX1 TOMM6 ATP6V1B2 RPL7 EXOC2 SYT5 DDX17 ATP2A2 TRA2B IARS2 NDUFB6 ARF6 SCCPDH ARPC5L PARP1 FLNA PHYHIP EIF4A2 SF3B3 RPS5 DDOST LARP1 NME2 DPYSL2 DIRAS1 SEPTIN2 PDK3 PSMD5 NDUFA13 UBA6 OSBPL2 EIF4A3 C2CD2 GOSR2 SF3B1 ALDH7A1 ARHGDIA PTP4A2 GABRB3 GLG1 UBA52 GOLGA7 TMEM120B PPP2CA OPA1 SGSM2 WASHC4 HSD17B4 BTBD17 EXOC8 MICU3 PEX5 C2CD2L EPB41L1 SEC63 GOLGA3 HADHB NADK2 CSDE1 ERP29 KIDINS220 DHRS7 AP3B2 ARRB1 RAP1GAP2 CACNG8 PPA2 NDUFS3 L2HGDH SEC22B PEA15 PYGL TPPP EXOC6B GABRB2 IDH3G DHX30 SYT2 DNAJC6 ERP44 NDUFB10 RHEB PFKP DNAJC11 PPP1R9A NPEPPS H3C14 LMBRD2 LSAMP CAND1 TINAGL1 COQ9 ALDH5A1 CAMKK2 IFT122 NT5DC3 ANXA5 ATL1 PTN EXOC3 GRIK3 SBF1 SDHAF2 PTGES2 ARL1 REEP2 SPARCL1 APBA2 LONP2 CPM SDHB ARL8A SELENOF ALYREF ARF1 ANXA6 SLC20A2 PRDX1 GET3 LBR SLC3A2 MYO1C SURF4 EFTUD2 COL14A1 HMOX2 THY1 UBE2V1 ICAM5 GRIN2B SEPTIN11 GNA13 LAMC1 DZANK1 MAPT ATE1 RAB1A EIF2S3 LMAN2 FGB CBLN1 SRSF3 CYP7B1 ACAT1 FERMT2 KCND2 HECTD4 TCP1 RAP1GAP LMNB2 ATP2A3 NID2 LDHB PTK2B AGL TRIM59 NTMT1 MGST1 ARFGAP2 PHGDH ATP2B4 MATR3 PIP4K2A ITM2C ALG5 OLFM1 DNAJB2 MRPL49 MAP1B ATXN10 ACO2 UGGT1 VPS16 SUCLA2 TBR1 TSPAN15 CDC42 MACROD1 SIRT2 SH3GL3 GRK2 SORBS2 MRPL23 TMED4 ADD2 UBQLN2 EHHADH IQSEC3 SPTLC2 PICALM AHCYL1 CTNND2 EPN2 MINDY1 PRPS1 NBEA LGI1 PRKCE MYOF AGK ABAT CADM3 MAOA NDUFC2 CLPX CPT1A CAT SLC10A3 MTCH2 HEPACAM FKBP8 GAS7 PGAP1 GLS PLEC SMAP1 FLNB AK5 RPL17-C18orf32 ACAD10 YARS1 UBR4 MACF1 VPS11 FLOT2 CAPZA2 RETSAT QDPR OGDH ATP6V0A1 RPLP2 POSTN AGO1 SELENOI CAD ACOX1 CCDC47 PFKM KIF5B AGPAT4 RAB3GAP1 MRPL46 RTRAF PLK4 AP2B1 MAP2K3 VPS8 RTKN ADGRL1 NDUFA12 ALDH3A2 CMC2 SEC14L2 RPS15 IQSEC2 ECH1 MCCC1 ADAM23 TOLLIP SYNE1 ARMC6 HSD17B7 SLC25A13 SH2D5 GOLGA2 SACS INA WASF1 ARPC5 GNB5 MTPN VDAC1 SYT7 MYADM MRPL14 DYNC1H1 ACADL LRRC8B HSD17B12 TARDBP DYNLL2 AIFM1 PGLS ENO1 PTGFRN PI4KA NCLN MAPRE2 MAPRE3 MOCS1 NAP1L4 OPCML PSMC2 GSK3A LUM ABCD3 GARS1 PREB KCNK1 CPNE4 TST TRPV2 WDR45 AARS2 PABPC1 RPS3A SCN2A ITGA6 LANCL2 FAF2 PRKAR1A GAP43 IMPDH1 FARP1 DST COMTD1 MAPK1 RGS6 CABP1 POFUT1 DDB1 MCAT ATP5PD ARPC4 POGLUT3 SCRN1 KIF1B GPRASP2 PFN1 RAP1A FECH AK3 SHANK3 APP BCAS1 PNPLA6 CKB NDUFA10 ACAA1 PTPRA EMC8 TXNRD2 SNX3 ADCY5 KRT10 OXSM TTC3 RPLP0 PC PCMT1 GNA11 CTNNA2 STX7 AGPAT5 RHOA MRPS15 NDUFS8 DUSP3 RTCB TMED10 PSD3 MFN2 CPE ATP13A1 ARHGEF7 PPP2R1A SH2B3 GABBR1 GRIA2 ATP6V1C1 GPC1 SCAMP5 COMT PSMD14 MTCL3 PALM ELAVL1 MADD SGIP1 RAB3A EPHX2 PARS2 LSS TRIO CHID1 ATP6V1A NDRG1 FBXO41 B2M DLG2 NDUFAF1 PRPF8 WWP1 MYL9 PON2 RYR2 KRT79 STX16 VPS45 UFL1 SLC5A10 MOG ASAP2 CLVS2 LONP1 DNAJA4 SLC12A5 TOMM70 MANF SFXN5 BCKDK DGKB GPRASP1 ARMC10 ACAA2 HSPA12B ARHGEF11 ME3 TMEM63B RAP2A HNRNPA2B1 VAMP1 RPL4 EDC4 RHPN2 MTX2 GNB4 COL4A5 NDUFA11 ALDH2 TMCC1 CD47 SPTBN4 HPCAL1 ETFA EIF4H CAPZA1 P3H1 SNPH PPP1R16B PDK2 H1-4 CRIP2 HSP90AA1 PACSIN1 AP1S1 SLC6A12 AGPS TBK1 GAK SDHC SLK GPD2 COXFA4 TM9SF3 NIPSNAP2 PCCB ANK2 SRSF4 ACTC1 ICMT GDAP1L1 PALM2AKAP2 COL12A1 ARPC3 ANKMY2 ATP5F1B SLC1A3 ASTN1 SQOR ACADSB PPIF RPL10A MRPS24 LAMB2 ACSF3 BGN STIP1 AGAP2 FAAH HNRNPDL VPS25 ACOT9 OSBPL1A TRAF3 CTNND1 CMPK1 AKR1A1 EHD3 COQ4 AP3M1 P2RX7 GDA LRP1 CYRIB OAT DDAH1 KYAT3 ADPGK RER1 CAMK2A ECPAS MYO1D ATP6V1F EHD2 PYGB CCT3 LPAR1 COQ7 ESD MRPL2 RGS7 GNG2 LIN7C SLC25A4 PRKCG VDAC2 OSTC RPS23 G6PD DYNC1LI1 TIMM8A ATP6V1E1 NDUFS6 TRAP1 VAT1 ACSS1 HSPA12A DGKH THEM6 GTPBP10 VEZT CLPTM1 ESYT1 SLC2A3 RPS2 SAR1A CYFIP2 HNRNPA3 RPL5 PTRH2 DAP3 PPFIA3 SNX9 OGDHL ACTR3 CNTN1 PFKL LYRM7 GLRX5 BSG EIF5 AUH NIPSNAP1 SFXN4 RPL18A RMND1 DLG1 PCBP1 PKM ATP5F1C MICOS13 MTRF1L TPM4 HMGA1 SRSF7 CCT2 DDX1 DBT FASN CYCS COX5A PHF24 PGRMC1 CACYBP ALDOA SEPTIN8 TGFBI BRAF PDCD6 AP1B1 VAPA BRSK2 ABHD6 NHERF2 DECR1 PPP2R5D DNM2 ELOB UEVLD ETFB FARSB CACNB3 TNIK WDR37 STOM NEFL CDK16 NSF VCPIP1 C1QBP SRSF2 NARS2 NCAN IQSEC1 GRIA3 S100A10 WDR20 SNX6 EXOC5 SPR NTM CBR4 NUCLEOLIN MACROH2A1 STAT1 OXCT1 IBA57 STT3A SPTA1 MDGA2 CD9 CACNB4 CNTNAP2 IGFBP7 DMXL2 MAG EMC1 PPT1 AGAP3 RAB11B NRN1 SOD1 SPARC LANCL1 CDC42BPB ENDOD1 UCHL1 VAMP2 UQCR10 KCNMA1 PRCP LGI3 ADAM11 ALDH1A1 SLC25A25 CANX MRPL37 EMC2 CLTA ITSN1 TIMM22 ABHD17B NPTN PTPRD ITGAV TMEM91 LAMB3 SCN8A CDC42BPA UQCRC2 SEMA7A MCAM HSPB6 PDE2A GCN1 YWHAZ AHSA1 VPS29 KRAS SRGAP2 PMPCA GPD1 TUBB3 RPS4X GK IDH3B CTNNA3 TESC TUBA3E PGM1 RRAS2 GOLGB1 KIF3A SEC31A COX4I1 RNF126 ASPN STK32C CRYM CD81 CDC42EP2 GRM5 PRKAR2A NCDN MRPS5 CSNK2A1 PSMD6 CORO2B ACADS AK4 MLF2 CAPRIN1 DAGLA PBXIP1 RPL11 FAXC TRIM46 MARK3 ARPC2 HSD17B6 ADAM22 STAT3 ROGDI STXBP5 SCAMP1 ZER1 AQP4 DNAJB11 NDUFS2 SFXN3 NDUFAF3 RPL27 VPS35 TMX3 RPS15A ARL10 ACSL3 FSD1L YWHAG APLP2 FIBP VPS33B ABCB1 DHX9 RPL12 RAB3B POR EEF1A1 ATP5PO RSU1 CCDC136 GSTP1 NAALAD2 PACSIN3 INPP4A GPX4 SNX1 PPOX DIRAS2 TUBA4A ILF2 RACK1 GRIA1 PIP4K2C HCN1 PODXL GRIK2 ATP1A4 L1CAM RPL10 TNS3 NFU1 COX7A2L DIP2B COL4A2 DUSP15 DYNC1I1 EXOC7 SRSF1 CS UBE3C GNAI1 DDX19B COL4A6 CIT ANKS1B TAOK1 GLUD1 CAP1 SLC17A7 MAST3 FBN1 CISD3 CGNL1 GSK3B COL5A2 RPL19 GABRA5 TJP1 DNPEP RDH14 COL6A3 FKBP2 NUMB SALL2 SEC61A2 LGALS1 S100A16 NRCAM PRKCA TPRG1L IGSF8 TUFM PABPC4 TUBB GRM2 CAMK1D RHOT1 IDH3A PPIE KIFAP3 KIF2A MARS1 EHBP1 ABI2 CCZ1 DSTN TDRKH RPL6 BRK1 NDUFB1 RFK RUFY3 PDHA1 IPO7 S100A1 ENO2 SFXN1 GLTP RAN ERGIC2 TNR CCT5 SMAP2 ATP8A2 DARS2 DNAJC13 MRPL24 CHP1 TMEM11 HSPH1 CLTC IER3IP1 NDUFA5 UCHL5 ZFYVE1 IST1 EPB41L3 PCBD2 EPB42 SURF1 MTFR1L MINK1 ATP5F1D NAGK PTPN11 CACNA2D1 GLS2 SCN1B NFASC TIMM44 DNAJB4 PTP4A1 LRRC7 SUN2 CYRIA NDUFAF6 PGAM1 CAMLG H1-0 ENPP6 APOOL RDH13 NEFH LPP MYBBP1A SLC30A9 ABHD11 ERC2 SBSPON ILF3 HSP90AB1 YWHAH RTN4 RPL28 RAB9A RPL27A CKAP4 CALM3 NAV1 VTA1 EPC1 UNC13A LARS1 CHORDC1 HMGCL EEF1E1 MT-ND1 SLC4A10 MICU1 CAMSAP1 HSPA5 HACL2 PRXL2A DCN GCDH PHYHIPL PPP6R1 HDGF CKMT1A CPT1C HNRNPH1 CAP2 RAB2A MRPL45 GLO1 LAMA4 DHDH TJP2 DIP2C FGA FAM162A BANF1 ATP6V1D SLC4A1 NDUFV1 ZNF879 AGPAT1 ACADM PURB NAP1L1 CCT7 ADCY9 MAPK3 CSRP1 CAPNS1 SNRNP200 TIMM10 CLPB CAPN10 HMGB1 AHNAK MYH11 FEM1B SHISA4 TTYH1 DYNLRB1 MRPS7 SLC1A2 PDIA6 BDH1 SARS2 STX12 ABHD12 CALR HTD2 SORT1 CYC1 U2AF1 MGST3 RAB18 UBASH3B MDFI PHB2 KDM4B SYN2 PSMD1 MFF FUT9 VAPB GGT5 PDHB MRPL54 DLGAP4 RAB1B TUBB4A TOMM22 RPL30 AGPAT3 CAVIN2 TP53INP2 ACSF2 CA4 EEF1A2 CYB5A SEC23A MSN INPP5A DARS1 MPP1 THSD7A NDRG3 PTBP1 KIAA0513 MRPL4 PPIA PLLP CEND1 TCF25 SV2A NDUFV2 LAP3 FGG PAFAH1B1 TFB1M DCLK1 NCKIPSD SUCLG2 HNRNPU CAVIN1 HSD17B8 CAPN2 CDS2 TAMM41 NEGR1 EXOC4 PPP1CA VIM NID1 ACOT4 PNPT1 MAP1A BCAM TMEM268 CLYBL ANXA2 CHD7 FDXR ABCF1 MX1 COPG2 NDUFB11 OGT COL6A2 DCTN2 BCAT1 NDUFB9 MYL6 RPS11 CAMK2B OTUB1 MT-ND5 MAP2K1 KLC1 RPL35A MTARC2 MYO1B SLC26A11 RLBP1 DOCK3 ANKUB1 VSNL1 HSPA9 PRELP AMT SEPTIN7 NLRX1 HSPE1 SDHA DRG2 TPM3 HPCAL4 TMSB4X ATP5PF NDUFB8 NFS1 ARVCF ARHGAP35 GFAP PEX5L ATP2B2 HSDL2 MRPS14 CRMP1 EZR ITCH RPTOR UQCRQ NNT ACTG1 MAP6 TPPP3 PRKAG2 ATP1B3 PSMC4 RPSA ROMO1 PLCB4 PAM16 TIMM29 PRKAG1 ADD1 DIAPH2 POLRMT UBE2N PIGS LRPPRC GATM COL18A1 NDUFB7 STX1B RCN2 ACOT6 FARSA SND1 H2AX FBXW11 CFL2 PLCB1 CCDC88A AAK1 SLC25A23 RPS3 ATP1B1 MECP2 VWF VDAC3 ABCB7 DNAH9 SACM1L CDH2 RPL8 CHMP5 HIGD1A LEMD2 DNAJC19 HBS1L RPS28 SLC25A11 PDE8B GNAQ GSN ATP5F1A GBA1 DNAJB1 CFL1 SLC6A1 SEPTIN9 MTARC1 ARF4 RTN3 NQO1 RANBP1 PLS3 SDF4 ELMO2 CLASP2 CNRIP1 ATP8A1 MRM1 RPL31 NUDT16 PLXNA4 TMEM65 TMEM120A ECHDC1 PCLO ITGA7 TMX4 FIS1 CLINT1 VGF GATD3 CRYAB GNB2 HACD3 ATP6AP2 NDUFS1 PURA ITFG1 MAP4K4 CADM4 MAST1 UGP2 ATAD1 PSMD13 GDI2 P4HB RPL3 RMDN3 MRPL13 RAPH1 TRIM36 LMTK3 PPIB HADH CYLD THNSL1 UBA1 TOM1 SMYD3 PDIA3 NSDHL MIGA1 MAGOH MRPL28 NCEH1 SNCA EPHA4 RHOB SLIRP ESR2 MCCC2 NELL2 AUP1 PACSIN2 ATP5ME NOSTRIN LAMB1 KIAA1217 PPP2R2A DBI GLIPR2 TARS1 CNPY2 SLC12A2 NAPB INF2 MYH10 PSMD7 SYN3 UPRT SAR1B SEPHS1 GAPDH STXBP1 MAPK10 DOCK4 RPS21 SLITRK5 DNM1 FBXO11 MYL1 RAB12 KRT75 RDX NFIX UBXN6 AK1 AARS1 RPS12 PRDX2 RAP1GDS1 MYO6 RPS18 NDUFAF7 CLIP2 CADM2 CLDN11 COX5B TNPO2 SLC9A6 AP2A2 MTHFD1 DNAJA1 DGKA RNH1 CAPN5 TECR NUMBL CPNE6 NAXE RAB14 DNAJA2 DNM3 PYCR3 PDHX DLG4 MT-ND4 ISOC2 PIP5K1C DAAM2 WDR1 RTCA HNRNPK GSPT1 BASP1 LMNB1 RPS20 ARMCX1 BNIP1 MYO5A DCTN1 PRKCSH NDUFA8 MRPL35 MARK2 DNAJC5 DCLK2 CNNM1 SPAST TMED9 ARFGEF3 GTPBP3 APOE STX1A CAND2 PMPCB CHDH PPP1R7 HK1 PRDX6 NCKAP1 SLC27A1 SPTBN2 HIBADH OMG TRMT112 PSMC5 OTOG CNTN2 COL4A1 LRRC59 LLGL1 MAPRE1 MRPS17 NME1 RAB3GAP2 COPB1 WASF3 RCC2 VWA8 ALG2 HUWE1 GNG3 VWA1 H2AC21 ADH5 NDUFS5 MRPL10 DNAJB6 DAD1 FLOT1 FXYD6 BSN EPN1 ATP5MG BCKDHB COMMD9 WFS1 SPCS2 RAB3C AP1G1 MTM1 EXOC1 ACAP2 GRID1 MRPS30 SLC25A6 RPL18 TXN2 VIPAS39 ACTB EEF2 CFAP36 SYT17 ARL3 GLRX3 ATL3 ARL6 GALNT2 TRIM2 TUBA1A PNPLA8 SPTAN1 HOMER1 STK39 MMS19 HSPD1 COL7A1 EIF5A QRSL1 FGD4 KPNB1 ALDH3B1 PGD CSNK2B LAMA2 KCNA2 SUPV3L1 BIN1 ARF5 NDRG4 MTOR KPNA6 AIMP1 PIGU DDX3X SEC61A1 ARPC1A S100A11 ERO1A GDI1 STOML2 NLGN3 MYDGF CACNG3 HYOU1 PPP1CB AKTIP DLAT GUK1 CRYZ IPO5 RAB11A DHRS4 AKAP12 PPP1R9B NDUFS4 WDR7 RPLP1 PPP2R1B RPS17 SDR39U1 DCXR TMED5 CIB1 OCLN SORD NDE1 GJA1 ACOT13 ARHGAP44 NAPG CDH13 CRTAC1 PDP1 INPP5F SFPQ PRKRA CHCHD6 CORO1B OPALIN ECHDC3 LRRTM4 VPS51 NDUFS7 GRPEL1 DHRS7B PTK2 MRPS27 HARS1 CDK5 CAB39 CPLX2 IDI1 EEF1B2 GDPD1 HNRNPR CYB5B CSNK2A2 CYB5R1 ATP6V0D1 GPM6A PRKAR2B SLC25A22 CLEC2L HPRT1 ALCAM PEBP1 ANP32E RPN2 AP3M2 LZTS3 GABRG2 DYNC1I2 SNRPD1 SOD2 JAK1 MBP GALNT17 ABHD16A CREBBP GABRG1 RPL7A TFAM FLII TOM1L2 SPTB CMTM6 BTBD1 CC2D1A AP2M1 XPO5 ETFDH SDCBP ITGB5 CRAT PSIP1 TPM1 ATP6V1H GNAS NDUFA2 TKT ABR SSR3 ACTR2 PAM IPO9 RPS16 HSPA8 HDGFL3 CTTN SLC25A29 DPYSL4 EIF3M COX7C RPS7 AP3D1 DDX39B SELENBP1 PDXK MRPS18B ACAD9 COL1A2 NUBPL MLYCD VCP PLCH2 FUS FKBP1A HBB AIP TLN2 RAB11FIP5 COPS3 EIF3I COPS2 GPR158 MAPK8IP3 SYNCRIP MPC2 CNP ATP1A3 GRIPAP1 MPC1 HSBP1 LPGAT1 MYH14 VPS13C GNAO1 TUBB4B PYGM OSBPL8 CLIC4 TPR RHOG FAABTP PAFAH1B3 GOT2 ETHE1 ATP1B2 LIPT2 STK38L PRPH CKM CKAP5 GRIN2A CCT6A RPH3A VPS33A ARL8B RASGRF2 MAP1LC3A COQ8A GABRB1 MRPL44 UBE3B RUNDC3A NRXN3 MRPL50 TGM2 ABI1 MAP4 KBTBD11 WDR47 SYN1 PRKAB1 LYPLAL1 NCAM2 IGBP1 ALDH18A1 ACSL6 SPTBN1 MPP2 BCAP31 TIMCC ALPL CAMKK1 ATAD3A TUBA1B NGEF TRIM3 COLEC12 ARSB IDH2 CASKIN1 AARSD1 ATP6V1G2 TNPO3 UQCRFS1 GDAP1 RPL23 CAMK2G COL6A1 KIF5C SERPINH1 SIRT5 GPI AP1M1 CCT4 RAB10 ODR4 ADCY2 LETM1 CCL16 AFDN KIF21A TWF1 CRK SH3GL2 EIPR1 CD59 HTT SIRPA PTGES3 CDC42EP1 KLC2 IDH1 ANPEP GRHPR LRRC47 ELAVL3 ROCK2 LSM14B CASK SNRPA SCARB2 COX6B1 MAOB DTX3 PSMA7 CALCOCO1 SET CPNE2 HNRNPUL1 ADSS1 OSBP RPN1 DGKZ YARS2 SIPA1L1 NDUFA6 OSBPL6 USP5 TUBG1 NDUFB3 SLC25A12 LINGO1 PLGRKT ARHGEF2 HSPB1 PSMC3 HSD17B10 NAT2 PITRM1 GPD1L ALB LARP1B PPP1R14A NFIA KCNAB2 RPS19 FN1 CPT2 EPS15 NDUFB4 NEDD8 YWHAB SEPTIN4 ENTPD1 GALK1 FMNL2 ACSL4 CAMSAP2 ACTR3B SLC1A1 TOR1AIP1 EMC3 PHB1 MDH1 NHERF1 MGLL NEFM CHCHD3 SNX5 NDRG2 CARS2 UBE2D2 MRPL21 GANAB MYL12A MRRF ATP1A1 OSTF1 MVP HIP1 KRT222 EHD1 RPL15 H2AC20 GFRA2 UBA5 BPHL CADPS SLC4A4 FN3KRP SPG7 RALA GNAI3 MCU SRCIN1 SH3GLB2 MTDH AKAP9 GSTZ1 MARK4 CAMK4 CISD1 TMOD2 LAMC3 SEPTIN5 FAM234B RAB7A ATP9A NUDT18 ESAM MRPL40 TPD52 TIAL1 LYRM4 CISD2 SLC25A46 TPI1 CORO1C ALDH1L2 MTX1 ME2 HSP90B1 SYP NIT1 ALDH1B1 ECHS1 D2HGDH ATP5MF SLC1A4 MDH2 PLD3 LGI2 NDUFAF4 PLCG1 GUCY1A2 PGK1 VPS52 TOP1 PSMD3 LDHA LDHD ISCU SYT12 GABRA6 SNAP25 PARK7 GFM1 SEPTIN10 H4C7 PLP1 PPA1 PSMD4 NDUFV3 ATP2B1 KPNA1 APEX1 SARS1 NMT1 ATP2B3 SEC61G HSPG2 CSE1L POLDIP2 TM9SF4 PGBD5 PADI2 PDCD6IP VPS4B MRPL12 ATP5MK PSMD2 NUDT21 OLA1 VAC14 IVD ANXA1 SRPRA DNAJA3 SAMM50 DYSF MVB12B ACSS3 ATP4A PSMD11 PCBP2 MRPS2 SYT1 LYPLA2 CTNNA1 CLU PCCA GSTK1 SLC8A2 FH ABCB8 ESYT2 CTNNB1 HADHA PA2G4 SRPRB PAFAH1B2 GPHN RPL14 DLD ANK3 ATP5PB ASPHD2 GRIN1 SH3BGRL3 PLXNA1 PIN1 SCO1 ERLIN2 RPL13 FYN RANBP6 GNAZ CST3 POLR2B CALU MAP2 MRPL27 MTMR2 COPA RAB6B LIN7B RGS7BP DYNC1LI2 H2AZ2 NTRK2 MRPL47 UQCRC1 ANO10 SBDS AP2S1 HSPA1B NF1 NCAM1 ALDH6A1 VPS53 EPS15L1 H3-3A IMMT SUCLG1 SHOC2 HNRNPD CAMK2D EIF2S1 NAXD HSD17B11 CBR1 MYH9 LNPK EGFLAM PYCR2 AHSG ANP32A PSMD12 PMP2 SYNGAP1 SLMAP DDX6 MYO1E GNB1 OS9 DNAJC3 DGKE VCL CD38 CAPZB ERMN EPB41L2 NDUFA3 CSPG5 GCAT DCAKD CYP46A1 WDR82 FSCN1 SLC25A20 LAMA1 TNS1 DOCK9 GCSH COQ5 ITPR1 SYNJ1 PDE4D PKP4 STXBP3 ACADVL PDLIM4 BCAP29 CAMK1 APMAP CNTNAP1 GNAI2 SLC25A3 RAC1 BCAN MT-CO2 PPFIA4 GABRA1 MTAP PRDX3 EIF3F UBE2L3 GAD1 GAPVD1 NUP155 CLPP BAG5 PANK4 EIF2B3 MRPL38 LIN7A KIFBP OLFML3 PRDX5 CLEC12A PDPR NTPCR SLC6A17 TM9SF2 DTNA HNRNPA1 DAG1 ANLN ARFGAP1 FASTKD4 CNNM2 HNRNPUL2 HP1BP3 SCARF2 CMPK2 ACOT7 TMEM43 NIT2 TRAPPC5 PSMC6 ITPR3 PDIA4 VPS18 UTRN PPP3CA CYB5R3 NDUFB5 STXBP6 PCDH1 RAB5A FUNDC1 SNAP91 DLST EIF1B RASGRP2 ACLY PPP1CC PRKACB ALDOC SKP1 BCS1L ALDH4A1 COX4I2 SNAPIN STXBP5L YWHAQ ITGB1 NANS AGRN COX7A2 KGD4
Column: 41467_2021_24775_MOESM8_ESM.xlsx-Total_protein_list-pBEM_Porcine_B_Cortex_2

Paper: PMC8342542 (part 5 of 6)
